Paper: PMC8333337
Gene lists read by software from the paper's tables and supplementary files (Rummagene). Names were converted to human gene symbols, whatever the organism studied; row order is not kept.

Column: 41598_2021_Article_95160.nxml--TNFAIPs
Caption: TNFAIPs in HNC and normal tissues using Oncomine. The results are presented in Fig. **1**  The mRNA levels of TNFAIPs in different types of HNC tissues and normal tissues (Oncomine)TNFAIP1Tongue cancerTNFAIP3Head and neck squamous cell cancerOropharyngeal cancerTonsillar cancerTongue squamous cell cancerOral cavity squamous cell cancerEFNA1PTX3TNFAIP6Thyroid gland undifferentiated cancerTNFAIP8TNFAIP8L1TNFAIP8L3STEAP4Nasopharyngeal cancer
Genes (9): TIPE3, EFNA1, TNFAIP1, TNFAIP3, STEAP4, PTX3, TNFAIP8, TNFAIP6, TIPE1
